Paper: PMC7202060 (part 2 of 3)
Source: Rummagene, which extracts columns of genes from supplementary tables. Genes are given as human symbols even where the study used another organism, and not in the table's order.

Column: EMBR-21-e49248-s003.xlsx-dif_expression_N_vs_87y-gene_symbol
Caption: efficiency (Fig 3A–D). Moreover, targeted transcriptomic analysis (see methods section; Fig 3E and F; **Dataset EV1**)  Dataset EV1  Click here for additional data file
Genes (2473): A2M, AAK1, AARD, ABCA1, ABCA3, ABCA6, ABCA9, ABCC3, ABCC4, ABI3BP, ABLIM1, ABTB2, ACAN, ACAP1, ACBD4, ACOT11, ACOX2, ACP5, ACP6, ACSS1, ACTC1, ACTG2, ACTRT3, ACVR1C, ACVRL1, ADAM11, ADAM19, ADAM23, ADAM33, ADAMTS1, ADAMTS12, ADAMTS15, ADAMTS2, ADAMTS4, ADAMTS5, ADAMTS7, ADAMTSL1, ADAP1, ADCY3, ADCY7, ADCY9, ADD2, ADGRA2, ADGRB2, ADGRD1, ADGRG1, ADGRG6, ADGRL2, ADGRL4, ADORA2B, ADPRHL1, ADRA1D, ADRA2C, ADRB2, AEBP1, AFAP1, AFAP1L1, AFF2, AGAP5, AGPAT5, AGRN, AGTR1, AIF1L, AK2, AK3, AK5, AKAP12, AKR1C3, ALDH1A1, ALDH1A3, ALDH1L2, ALDH2, ALDH4A1, ALDH5A1, ALDOC, ALKBH2, ALOX12, ALOXE3, ALPL, ALX3, ALX4, AMMECR1, AMT, AMY2B, ANGPT1, ANGPTL2, ANGPTL4, ANGPTL5, ANK1, ANKH, ANKRD1, ANKRD18A, ANKRD33B, ANKRD6, ANKRD9, ANLN, ANP32B, ANTXR2, ANXA2, ANXA3, ANXA8, ANXA8L1, AOX1, AP1G2, AP3B2, AP3M2, APBA2, APBB1IP, APCDD1, APCDD1L, APOA4, APOB, APOBEC3B, APOBR, APOC1, APOE, APOL1, APOL2, AQP1, AQP3, AR, ARAP3, ARFGEF3, ARG2, ARHGAP22, ARHGAP24, ARHGAP26, ARHGAP27, ARHGAP28, ARHGAP6, ARHGDIB, ARHGEF28, ARHGEF39, ARHGEF4, ARHGEF5, ARID5A, ARID5B, ARL15, ARL4C, ARL6IP1, ARL9, ARMC9, ARMH4, ARRB2, ARRDC2, ARSL, ART5, ASAP2, ASB5, ASIC1, ASNS, ASPHD1, ASS1, ATG16L2, ATM, ATOH8, ATOSB, ATP1A3, ATP1B1, ATP1B2, ATP6V0A2, ATP6V0A4, ATP6V0E2, ATP6V1F, ATP8A1, ATXN1, ATXN7L2, AUTS2, AXL, B3GAT3, B3GLCT, B4GALNT3, B4GALNT4, B4GALT7, B9D1, BAALC, BAIAP3, BAMBI, BASP1, BATF3, BAZ2A, BBIP1, BBOF1, BBS7, BCAM, BCAT1, BCAT2, BCL2L1, BCL3, BCL9, BCL9L, BDH1, BDKRB1, BDKRB2, BEX1, BEX2, BEX4, BGN, BHLHE41, BHMT2, BICC1, BIRC2, BIRC3, BLID, BLTP3A, BMERB1, BMF, BMP2, BMP3, BMP4, BMP6, BMPER, BNC1, BNC2, BRD3, BRI3, BRSK2, BRWD3, BST1, BST2, BTG2, BTN3A1, BTN3A2, C11orf87, C17orf107, C17orf58, C1QTNF1, C1QTNF2, C1QTNF3, C1QTNF6, C1R, C1RL, C1orf115, C1orf159, C1orf198, C1orf226, C1orf52, C1orf54, C2, C3, C3orf70, C4A, C6orf132, C6orf141, CA11, CA12, CA13, CA5B, CABLES1, CACNA1H, CACNB3, CACNG7, CADM1, CADPS2, CALB2, CALML4, CALR, CAMK1D, CAMK2N1, CAMKK1, CAMSAP3, CAND2, CANX, CARD11, CARD16, CARD6, CARD9, CARMIL2, CASKIN2, CASP10, CASS4, CAV1, CAV2, CBLB, CBR3, CBX2, CBX6, CCDC107, CCDC112, CCDC134, CCDC136, CCDC137, CCDC144A, CCDC152, CCDC183, CCDC28B, CCDC74B, CCDC8, CCDC80, CCDC85B, CCDC85C, CCDC90B, CCHCR1, CCL26, CCL5, CCN1, CCN2, CCN4, CCN5, CCNB2, CCND1, CCND2, CCND3, CCNL1, CCNL2, CCZ1B, CD163, CD163L1, CD226, CD300C, CD302, CD4, CD46, CD52, CD55, CD59, CD68, CD7, CD79B, CD82, CD9, CDC25B, CDC42EP4, CDCP1, CDH15, CDH18, CDH2, CDH6, CDH8, CDK11A, CDK14, CDK18, CDK3, CDK6, CDKN1A, CDKN1C, CDKN2A, CDKN2C, CDO1, CDON, CEBPB, CEBPD, CELF2, CELSR1, CELSR2, CELSR3, CEMIP2, CEND1, CENPA, CENPE, CENPF, CENPV, CEP126, CEP170, CEP70, CERCAM, CERS4, CES1, CES3, CFAP299, CFB, CFI, CGB5, CHAC1, CHCHD10, CHI3L2, CHKB, CHML, CHMP4C, CHMP5, CHPT1, CHRDL1, CHRM2, CHRNA1, CHRNE, CHST1, CHST10, CHST11, CHST15, CHST3, CHST7, CHST8, CHSY1, CHURC1, CIB2, CKB, CKLF, CKS2, CLDN1, CLDN11, CLDN23, CLEC14A, CLEC2B, CLGN, CLIC2, CLIC3, CLIC6, CLMP, CLN5, CLN8, CLSTN3, CMKLR2, CMYA5, CNGA3, CNIH3, CNKSR1, CNKSR3, CNN1, CNNM2, CNNM3, CNST, CNTF, CNTN3, CNTNAP1, CNTNAP2, CNTRL, COBLL1, COL10A1, COL11A1, COL13A1, COL18A1, COL26A1, COL27A1, COL4A1, COL4A2, COL4A5, COL4A6, COL5A3, COL6A3, COL6A6, COL7A1, COL8A1, COLEC12, COLGALT2, COMMD5, COMP, COPRS, COPZ2, COQ8B, CORIN, CORO1A, CORO2A, CORO6, COX6B2, COX7A1, CPA4, CPE, CPEB1, CPEB2, CPED1, CPM, CPNE2, CPNE8, CPT1B, CPXM1, CPZ, CRACR2A, CREB3L1, CREB3L4, CREBZF, CREG1, CRIP1, CRIP2, CRISPLD1, CRLF1, CRYAB, CRYZ, CSDC2, CSMD2, CSPG4, CSRNP3, CST6, CTDSPL, CTHRC1, CTNNAL1, CTSC, CTSH, CUBN, CUL4B, CXADR, CXCL14, CXCL16, CXCL2, CXCL3, CXCL8, CYB561D2, CYB5R2, CYGB, CYLD, CYP11A1, CYP1A1, CYP1B1, CYP26B1, CYP27A1, CYP27C1, CYP2D6, CYP2R1, CYP2S1, CYP4V2, CYRIA, CYRIB, CYTL1, DAAM2, DAB2, DAB2IP, DAND5, DAPK1, DBNDD1, DBNDD2, DCAF6, DCBLD2, DCK, DCLK1, DCLK2, DCPS, DCUN1D3, DDAH1, DDIT4, DDX11, DDX39B, DDX60L, DEF6, DENND2A, DENND2B, DENND3, DENND5B, DEPDC7, DEPP1, DEPTOR, DGAT2, DGCR2, DGKA, DGKB, DGKI, DHRS3, DIO2, DIP2B, DIPK1B, DIPK2A, DISP1, DISP2, DKK2, DLGAP5, DLK2, DLL3, DLX1, DLX2, DLX3, DMKN, DMTN, DNAAF11, DNAAF3, DNAJB2, DNAJC22, DNAJC9, DNALI1, DND1, DOCK11, DOCK4, DOK5, DOK6, DOK7, DPH3, DPP4, DPT, DPYD, DPYSL2, DPYSL4, DRC11, DRC12, DRP2, DSG2, DST, DTNB, DTX3, DTX4, DUOX1, DUSP14, DUSP18, DUSP2, DUSP23, DUSP3, DYNC1I1, DYNLT3, E2F5, EBF1, EBF2, EBF3, EBF4, ECD, ECE1, ECE2, ECHDC3, ECM1, EDEM3, EDIL3, EDN1, EDNRA, EEF1A2, EEIG1, EEPD1, EFCAB6, EFEMP1, EFHB, EFHD1, EFNA1, EFNB2, EFNB3, EFR3B, EGR1, EIF4B, EIF4EBP1, ELAPOR2, ELFN1, ELK3, ELOVL6, EMC10, EMCN, EMID1, EMILIN1, EMP1, EMP2, EMP3, EMX2, EN1, ENC1, ENO3, ENPP4, ENPP5, ENTPD5, ENTPD8, EPAS1, EPB41L2, EPB41L3, EPG5, EPHA2, EPHA4, EPHB1, EPHB4, EPHB6, EPHX2, EPN3, EPOR, EPS8L1, EPS8L2, EPYC, ERAP1, ERAP2, ERBB3, ERBB4, EREG, ERICH5, ERMARD, ERMP1, ERO1B, ERP27, ERP29, ERP44, ESM1, ESPL1, ESPNL, ETAA1, ETNK2, ETS2, ETV1, ETV5, EVA1A, EVA1C, EXOC6, EXOSC4, EXPH5, EYA1, EZH2, F2R, F2RL1, F2RL2, F7, F8, FABP4, FADS1, FADS2, FAHD1, FAIM2, FAM107A, FAM110B, FAM117B, FAM124A, FAM149A, FAM162B, FAM169A, FAM174B, FAM180A, FAM20A, FAM20C, FAM221A, FAM234B, FAM241B, FAM43B, FAM89A, FANK1, FAR2, FAS, FAXC, FBLIM1, FBLN1, FBLN2, FBLN7, FBN1, FBN2, FBXL19, FBXL2, FBXL5, FBXO2, FBXO41, FBXO5, FCHO2, FCRLA, FCRLB, FECH, FERMT2, FGD1, FGD4, FGF13, FGF2, FGF5, FGF7, FGF9, FGFR4, FHDC1, FHL1, FHOD3, FIBCD1, FIBIN, FJX1, FKBP5, FKBP8, FKBP9, FLG, FLI1, FLNB, FLNC, FLRT2, FLT1, FLVCR2, FMN2, FMNL1, FMNL3, FMOD, FN1, FNDC1, FNDC4, FOS, FOSB, FOSL1, FOXC1, FOXD1, FOXD4L1, FOXE1, FOXF1, FOXF2, FOXL2, FOXL2NB, FOXO1, FOXO3, FOXP2, FRAS1, FRK, FRMD3, FRMD5, FRMD6, FRY, FSD1, FST, FUCA1, FUS, FUT1, FXR1, FXYD7, FYCO1, FYN, FZD2, FZD3, FZD4, FZD5, FZD8, FZD9, G0S2, GAB1, GAB3, GABBR2, GAD1, GADD45A, GADD45B, GAL3ST3, GAL3ST4, GALNT12, GALNT14, GALNT15, GALNT18, GALNT3, GALNT5, GALNT6, GAREM1, GARIN5A, GARNL3, GAS1, GAS6, GAS7, GASK1A, GASK1B, GATA2, GATA6, GBE1, GBGT1, GBP2, GBP4, GBP5, GCG, GCH1, GCHFR, GCNT2, GDF5, GDF6, GDPD5, GFOD1, GGT1, GGT5, GHDC, GHR, GINS1, GIPC3, GJA1, GJA3, GJB5, GJD3, GK5, GLI1, GLI2, GLI4, GLIPR1, GLIS2, GLRB, GMDS, GNAI1, GNAZ, GNG2, GNG7, GOLT1A, GORAB, GPAT2, GPC2, GPC4, GPER1, GPLD1, GPR137C, GPR162, GPR20, GPR21, GPR68, GPRC5A, GPRC5B, GPSM2, GPT, GRAMD1B, GRB14, GREM1, GREM2, GRHL1, GRIA1, GRIA3, GRID1, GRIN2D, GRIP1, GRK3, GRK6, GRPR, GSAP, GSC, GSDMD, GSTM1, GSTM3, GSTM4, GSTM5, GSTO1, GTF2H2, GTF2IRD1, GTSF1, GUCY1A2, GUCY1B1, GUK1, GULP1, GYG2, GYPC, H1-1, H1-10, H1-3, H1-4, H1-5, H2AC11, H2AC16, H2AC17, H2AC25, H2AC4, H2AC6, H2AC8, H2BC14, H2BC26, H2BC9, H3C1, H3C11, H3C12, H3C13, H3C3, H3C6, H3C7, H4C1, H4C11, H4C12, H4C13, H4C3, H4C4, H4C6, HAND2, HAPLN1, HAPLN3, HAS2, HASPIN, HAUS7, HCK, HDHD3, HECW2, HENMT1, HEPH, HERC3, HERC5, HES4, HEXA, HEXD, HEXIM2, HHEX, HHIPL1, HID1, HIP1R, HIPK2, HKDC1, HLA-B, HLA-C, HLA-DRB1, HLA-G, HLTF, HMGCS1, HMGN1, HMGN5, HNRNPA1, HNRNPA3, HNRNPF, HOMER2, HOXA1, HOXA11, HOXA13, HOXA4, HOXA5, HOXA6, HOXA9, HOXB13, HOXB2, HOXB3, HOXB4, HOXB5, HOXB6, HOXB7, HOXB9, HOXC10, HOXC11, HOXC13, HOXC5, HOXC6, HOXC8, HOXC9, HOXD3, HOXD4, HOXD8, HOXD9, HPSE, HR, HROB, HS3ST3A1, HS3ST3B1, HSF4, HSPA2, HSPB6, HSPB7, HTR2A, HTRA1, HTRA2, HUNK, HYAL1, HYCC1, HYDIN, ICA1L, ICAM1, ICAM2, ICAM5, ID1, ID2, ID4, IDI1, IER3, IFI27, IFI44, IFI6, IFIT1, IFIT2, IFIT3, IFITM10, IFITM2, IFNE, IGF2BP1, IGFBP3, IGFBP4, IGFBP5, IHO1, IKZF2, IL10RB, IL11, IL12A, IL17RA, IL17RD, IL18, IL18BP, IL1A, IL1R1, IL20RB, IL21R, IL27RA, IL2RB, IL32, IL3RA, IL4R, IL6, IMPA2, INA, INAVA, INHBA, INHBB, INPP5J, INSC, INSYN1, INSYN2B, INTS3, IP6K2, IP6K3, IQGAP3, IQSEC3, IRAG1, IRF5, IRS1, IRS2, IRX1, IRX2, IRX3, IRX5, ISG15, ISG20, ISL1, ISL2, ISLR, ISYNA1, ITGA10, ITGA11, ITGA2, ITGA3, ITGA6, ITGA7, ITGA8, ITGAV, ITGB2, ITGB3BP, ITGB4, ITGB5, ITGBL1, ITIH5, ITM2A, ITM2C, ITPKB, ITPR1, ITPRIP, ITPRIPL2, IVL, IZUMO4, JAG1, JCAD, JDP2, JMJD6, JMJD7, JUN, JUNB, JUP, KCNAB1, KCNAB3, KCNC4, KCNJ15, KCNJ3, KCNJ6, KCNK1, KCNK2, KCNK6, KCNN2, KCNN4, KCNQ5, KCNS1, KCNS3, KCTD12, KCTD14, KCTD4, KDM1A, KDM5C, KHK, KIAA0040, KIAA1217, KIAA1549L, KIAA1958, KIF17, KIF1B, KIF20A, KIF22, KIF26B, KIF2C, KIF5A, KIFC2, KISS1, KITLG, KLC1, KLC3, KLF10, KLF2, KLF5, KLF6, KLF9, KLHDC9, KLHL23, KLHL25, KLHL3, KLHL30, KLHL35, KLHL5, KLK5, KLK7, KNDC1, KNSTRN, KPNA4, KRT16, KRT17, KRT18, KRT19, KRT34, KRT7, KRT8, KRTAP1-1, KRTAP16-1, KRTAP2-3, KRTAP4-12, L1CAM, L2HGDH, L3HYPDH, L3MBTL1, LACTB, LACTB2, LAMA3, LAMA5, LAMC2, LAPTM4B, LARP6, LBH, LCE1F, LCE2A, LCMT2, LDHAL6B, LDLRAD4, LEF1, LFNG, LGALS9, LGALSL, LGI2, LGR4, LHFPL6, LHX9, LIMCH1, LIMS2, LIN7B, LIPA, LIPC, LIPE, LITAF, LLGL2, LMAN1, LMCD1, LMNB1, LMNTD2, LMOD1, LMTK3, LNP1, LNX1, LNX2, LOC728392, LOC728743, LOX, LOXL1, LOXL2, LOXL3, LOXL4, LPAR1, LPCAT3, LPXN, LRATD2, LRCH2, LRCH4, LRIG3, LRMDA, LRP4, LRP5, LRRC15, LRRC17, LRRC2, LRRC24, LRRC32, LRRC37B, LRRC4, LRRC56, LRRC71, LRRIQ3, LRRK1, LRRN4CL, LSAMP, LTB4R2, LTBP1, LTBP2, LTBP4, LURAP1L, LXN, LY6G6C, LY6K, LY75, LYN, LYNX1, LYPD6B, LZTS1, MAB21L1, MAD2L1, MAFB, MAGED4, MAGED4B, MALL, MAMDC2, MAMDC4, MAMLD1, MAMSTR, MANSC1, MAOA, MAP1B, MAP2, MAP2K6, MAP3K14, MAP3K5, MAP3K7, MAP3K7CL, MAP3K9, MAP6, MAP7, MAP9, MAPK11, MAPK12, MAPK13, MAPK15, MAPK8IP1, MAPKAPK3, MAPT, MARCHF4, MARCHF9, MARCKSL1, MARK1, MASP1, MATCAP1, MATN2, MBD6, MBOAT2, MBTD1, MC4R, MCF2L2, MCFD2, MDGA1, MDH1, ME2, MED10, MED28, MEDAG, MEGF6, MEIS1, MELK, MELTF, MEST, METTL24, METTL27, MEX3A, MFAP3L, MFAP4, MFAP5, MFSD1, MFSD6, MGARP, MGAT5, MGRN1, MIA2, MICB, MICOS13, MIDEAS, MILR1, MITF, MKI67, MKNK2, MKRN3, MKX, MLLT3, MLXIP, MLXIPL, MME, MMP1, MMP12, MMP15, MMP2, MMP24, MMP25, MN1, MOB1B, MOB3A, MOCS1, MOK, MON1A, MOXD1, MPC2, MPP4, MR1, MRAS, MRGPRF, MRPL34, MRTFB, MSC, MST1R, MSTN, MSX1, MSX2, MT1E, MT1F, MT1G, MT1H, MT1M, MT1X, MTCL1, MTFP1, MTHFD2, MTMR1, MTURN, MUC1, MX1, MXD3, MYADM, MYBL1, MYBL2, MYCL, MYEF2, MYH10, MYH2, MYL3, MYL5, MYL9, MYLK, MYLK4, MYO16, MYO18A, MYO1C, MYO1E, MYO1F, MYO5C, MYO7A, MYO7B, MYOCD, MYPN, MYRF, MYZAP, MZT2B, N4BP2L1, NAAA, NACA, NACAD, NALF1, NANOG, NANOS1, NAP1L3, NAT14, NAV2, NAV3, NBEAL2, NBPF3, NCALD, NCAM1, NCAPD2, NCEH1, NCOA2, NDC80, NDNF, NDRG4, NDUFAF4, NDUFAF8, NDUFV2, NDUFV3, NECTIN3, NEDD4L, NEFH, NEIL1, NEIL3, NEK11, NEK2, NES, NETO2, NEURL1B, NFE2, NFE2L3, NFIA, NFIB, NFYB, NGF, NGFR, NHEJ1, NHSL1, NHSL3, NIBAN1, NID1, NID2, NINJ2, NINL, NIPA1, NIPAL1, NIT2, NKX2-6, NLRP1, NLRP2, NME5, NMNAT2, NOM1, NONO, NOS1AP, NOTCH1, NOTCH3, NOVA1, NOVA2, NOX5, NOXA1, NPAS1, NPM3, NPTX2, NR1H3, NR2F2, NR3C1, NR4A1, NR4A3, NRG1, NRIP1, NRN1, NRP2, NRXN2, NT5DC2, NT5E, NTF3, NTM, NTN1, NTN4, NTNG1, NUAK2, NUDT1, NUMA1, NUMBL, NUP205, NUP210, NUSAP1, NXF3, NXN, NXPH3, NXT2, NYAP1, NYNRIN, OAS1, OAS2, OBSCN, OCIAD2, OCRL, ODAD2, OLFM1, OLFML2A, OLFML2B, OLFML3, OLR1, OPCML, OPN3, OR2A1, OR2AE1, OR3A1, OR3A3, OR5B21, OSBP2, OSBPL10, OSBPL1A, OSBPL5, OSBPL6, OSBPL8, OSBPL9, OSGIN1, OSMR, OSR2, OST4, OTUD3, OTULINL, OXCT2, OXR1, OXTR, P2RX4, P2RX5, P2RX6, P2RX7, P3H2, P3H3, PABIR1, PABPC1L, PACC1, PACSIN1, PACSIN3, PAFAH1B3, PALD1, PALLD, PALM, PALM3, PALMD, PAMR1, PANX1, PAPPA2, PAPSS2, PAQR5, PAQR6, PARD6B, PARD6G, PARP1, PARP10, PARP9, PARVB, PATZ1, PAX3, PBX3, PCDH10, PCDH7, PCDHB14, PCDHB2, PCDHB3, PCDHGA11, PCDHGB2, PCDHGB7, PCDHGC3, PCED1A, PCLAF, PCNX1, PCOLCE, PCOLCE2, PCSK4, PCSK6, PDCD1LG2, PDE3A, PDE3B, PDE5A, PDE8B, PDGFA, PDGFD, PDGFRB, PDGFRL, PDHB, PDIA4, PDK3, PDK4, PDLIM4, PDXK, PDZD7, PEAR1, PEG10, PELI1, PELI2, PERP, PEX1, PFKFB3, PGM5, PHACTR3, PHETA2, PHF10, PHF19, PHGDH, PHLDA1, PI16, PIANP, PID1, PIEZO2, PIGV, PIK3C2B, PIK3IP1, PIK3R2, PIM1, PIM3, PINLYP, PIR, PITPNC1, PITPNM3, PITX1, PITX2, PIWIL2, PJA1, PKDCC, PKIA, PKN3, PLA2G4B, PLA2G5, PLA2G6, PLAAT4, PLAC8, PLAC9, PLAT, PLCB1, PLCE1, PLCG2, PLCH2, PLCL1, PLCXD1, PLD6, PLEKHA2, PLEKHA6, PLEKHA7, PLK3, PLPP3, PLPPR3, PLPPR4, PLS1, PLXDC2, PLXNA2, PLXNA4, PLXNB1, PM20D2, PMEL, PMEPA1, PNKD, PNMA2, PNP, PNPLA3, PNPO, PODN, PODXL, PODXL2, POLD1, POLQ, POLR2J3, PON2, POPDC1, POPDC3, PORCN, POSTN, POU2F1, POU6F1, PPARG, PPARGC1A, PPFIA3, PPFIBP1, PPFIBP2, PPIA, PPIF, PPL, PPM1H, PPM1N, PPP1CC, PPP1R13L, PPP1R14C, PPP1R3C, PPP1R3G, PPP2CA, PPP2R3B, PPT1, PQBP1, PRAP1, PRC1, PRDM1, PRDM2, PRELID2, PREX1, PRICKLE4, PRKAA2, PRMT6, PROSER1, PROSER3, PRPH2, PRPS1, PRR16, PRR22, PRRT2, PRRX2, PRSS12, PRSS3, PRSS35, PRTFDC1, PRTG, PRXL2A, PRXL2B, PSAT1, PSG2, PSG3, PSG5, PSIP1, PSMA5, PSMB8, PSMB9, PSMD5, PSRC1, PSTK, PSTPIP1, PTCHD4, PTEN, PTGER3, PTGES, PTGIS, PTGR3, PTGS1, PTGS2, PTK2B, PTK7, PTMA, PTN, PTPN13, PTPN22, PTPN3, PTPN6, PTPRH, PTPRK, PTPRN, PTPRQ, PTPRU, PTRH1, PTTG1, PTX3, PURG, PVR, PVRIG, PXYLP1, PYCARD, PYCR1, PYGO2, PYROXD1, PYROXD2, QPCT, QPRT, RAB11FIP1, RAB15, RAB26, RAB36, RAB38, RAB39B, RAC2, RAC3, RADX, RAET1E, RAET1G, RAET1L, RAI14, RAMP1, RAP1GAP2, RAPH1, RARA, RARB, RARRES1, RASA4, RASD2, RASGRP1, RASIP1, RASL10B, RASL11A, RASL11B, RASSF4, RASSF7, RASSF9, RBM14, RBM47, RBMS3, RCL1, RCOR2, RDH10, RDH5, REC8, REEP4, RELB, RELN, RELT, REPIN1, RERGL, RFC5, RFTN1, RFTN2, RFX8, RGL3, RGMA, RGMB, RGN, RGS10, RGS17, RGS2, RGS20, RGS4, RGS5, RGS9, RHBDF2, RHBDL2, RHOB, RHOBTB3, RHOF, RHOJ, RHPN2, RIMS1, RIMS3, RIN3, RIPK3, RIPOR2, RIPOR3, RMND5A, RND1, RNF112, RNF14, RNF144B, RNF150, RNF180, RNF207, RNF208, RNF212, ROBO2, ROR1, ROR2, RPL22L1, RPL24, RPL26, RPL39, RPL8, RPS19, RPS27L, RPS29, RPS3, RPS3A, RPS4Y1, RPS6, RPS6KA1, RPS6KA6, RPS6KL1, RRAD, RRAGB, RRAGC, RRAGD, RRAS2, RRM2, RSL24D1, RSPO3, RSPO4, RSPRY1, RTKN2, RTN4IP1, RTN4R, S100A16, S100A3, S1PR1, S1PR3, SAA1, SACK1G, SALL1, SAMD11, SAMD12, SAMD14, SAMD5, SAMD9, SAMD9L, SAP25, SAPCD2, SARDH, SART1, SAT2, SATB1, SATB2, SBSN, SBSPON, SC5D, SCAI, SCARB1, SCFD2, SCG5, SCIN, SCN4A, SCN5A, SCN9A, SCRG1, SCRIB, SDC1, SDCCAG8, SEC11A, SEC14L4, SEC14L5, SECISBP2, SECTM1, SEL1L3, SELENBP1, SELPLG, SEMA3A, SEMA3B, SEMA3C, SEMA3D, SEMA3E, SEMA3G, SEMA4B, SEMA4D, SEMA4G, SEMA6B, SEMA7A, SERHL2, SERP2, SERPINA3, SERPINA5, SERPINB10, SERPINB2, SERPINB9, SERPINE1, SERPINE2, SERPINF1, SERPING1, SERPINH1, SERTAD1, SERTAD2, SERTAD4, SESN3, SEZ6L2, SF1, SFRP4, SFXN2, SGCA, SGCD, SGCG, SGIP1, SGTB, SH2D3A, SH3BGR, SH3BP5L, SH3D19, SH3GL1, SH3GL2, SH3GLB2, SH3RF1, SH3RF3, SH3TC1, SHANK2, SHBG, SHC3, SHE, SHISAL1, SHMT1, SHOX, SHROOM2, SHROOM4, SHTN1, SIM1, SINHCAF, SIPA1, SIPA1L2, SIRPA, SIRPB1, SIX1, SIX2, SIX4, SIX5, SKAP2, SKIC2, SKP2, SLC12A7, SLC13A4, SLC14A2, SLC16A14, SLC16A2, SLC17A7, SLC19A1, SLC1A1, SLC1A3, SLC20A1, SLC22A1, SLC22A23, SLC22A31, SLC22A4, SLC22A5, SLC25A29, SLC25A42, SLC26A6, SLC27A1, SLC29A1, SLC29A4, SLC2A1, SLC2A12, SLC2A13, SLC34A3, SLC35D2, SLC35E4, SLC35F2, SLC35F3, SLC38A11, SLC38A4, SLC38A5, SLC38A7, SLC43A1, SLC44A1, SLC47A1, SLC4A3, SLC4A4, SLC4A8, SLC5A12, SLC5A3, SLC6A17, SLC6A6, SLC6A8, SLC7A2, SLC7A4, SLC7A5, SLC7A8, SLC8A2, SLC8B1, SLC9A7, SLFN5, SLX4IP, SMAD3, SMAD4, SMAD6, SMAD7, SMAD9, SMARCD3, SMCO4, SMIM10, SMIM29, SMIM3, SMN2, SMO, SMPDL3B, SMURF2, SNAI1, SNAI2, SNED1, SNRPN, SNX32, SOBP, SOCS2, SOCS3, SOD3, SORCS2, SORL1, SORT1, SOS2, SOWAHC, SOWAHD, SOX11, SOX12, SOX13, SOX8, SOX9, SP1, SP110, SPART, SPATA13, SPATA18, SPATA22, SPATA6, SPDL1, SPECC1, SPEG, SPESP1, SPHK1, SPHKAP, SPINT1, SPMIP4, SPOCK1, SPOUT1, SPR, SPRY2, SPSB2, SQLE, SQOR, SREBF1, SRGAP3, SRGN, SRPK3, SRY, SSBP4, SST, SSTR1, ST3GAL3, ST3GAL5, ST6GAL1, ST6GALNAC5, ST7L, STARD5, STARD9, STAT3, STC1, STC2, STEAP1, STEAP2, STEAP3, STK26, STK32B, STK33, STMN2, STX4, STXBP2, STXBP6, STYK1, SUGCT, SULF1, SULF2, SULT2B1, SUSD2, SUSD3, SUSD5, SV2A, SWAP70, SYBU, SYN3, SYNDIG1, SYNE3, SYNGR1, SYNGR2, SYNGR3, SYNM, SYNPO2, SYPL2, SYT16, SYTL3, SYTL4, SYTL5, SZT2, TAC3, TACSTD2, TADA1, TAF1C, TAFA2, TAFA5, TAGLN, TAMALIN, TANK, TAOK3, TAPBP, TARBP2, TAS1R3, TAS2R43, TBC1D1, TBC1D2, TBC1D2B, TBC1D31, TBC1D3C, TBC1D8, TBX1, TBX15, TBX2, TBX3, TBX4, TBX5, TC2N, TCEA3, TCEAL1, TCF21, TCF4, TCIM, TCTA, TDRD1, TDRP, TEAD1, TEAD3, TEAD4, TEK, TEKTIP1, TENM2, TENM4, TENT5C, TESK2, TET1, TET3, TFAP2A, TFAP2E, TFAP4, TFB1M, TFEB, TFPI2, TFRC, TGFA, TGFB1I1, TGFBI, TGFBR2, TGIF2, TGM2, THBD, THRB, THSD1, THSD4, THSD7A, THSD7B, THY1, THYN1, TIAM1, TIFA, TIMELESS, TIMP1, TIMP4, TINAGL1, TIPE3, TJP2, TK1, TKT, TLCD3A, TLDC2, TLE3, TLE4, TLL1, TLL2, TLR1, TM2D3, TM4SF1, TM7SF2, TMC6, TMEM102, TMEM132A, TMEM139, TMEM150C, TMEM154, TMEM161A, TMEM178B, TMEM184A, TMEM223, TMEM25, TMEM256, TMEM40, TMEM52B, TMEM63C, TMEM80, TMEM87B, TMOD1, TMOD2, TMSB15B, TMTC2, TNFAIP8, TNFRSF10A, TNFRSF10D, TNFRSF12A, TNFRSF18, TNFRSF19, TNFRSF1A, TNFRSF1B, TNFRSF21, TNFRSF9, TNFSF9, TNIP1, TNIP3, TNK1, TNNC1, TNNT1, TNS2, TNS3, TNXB, TOE1, TOLLIP, TOM1, TOP2A, TOP2B, TOP6BL, TOX, TP53I11, TPD52, TPD52L1, TPI1, TPK1, TPM1, TPP1, TPPP, TPST2, TRAF5, TRAK1, TRAM1, TRAPPC11, TRAPPC4, TREM1, TRERF1, TREX1, TRHDE, TRIB2, TRIM14, TRIM16, TRIM46, TRIM55, TRIM59, TRIM61, TRIM8, TRMT10B, TRMT11, TRMT9B, TRNP1, TRO, TROAP, TRPA1, TRPC1, TRPC4, TRPC6, TSEN2, TSHZ1, TSHZ2, TSHZ3, TSPAN11, TSPAN15, TSPAN18, TSPAN2, TSPAN5, TSPAN7, TSPAN9, TSPOAP1, TSPYL6, TST, TSTD1, TTC23, TTC38, TTC39C, TTYH2, TTYH3, TUBB2B, TUBB3, TUBB4A, TUSC3, TUT7, TXNDC17, TYW1B, UACA, UAP1, UBA7, UBL3, UBL4B, UBXN2B, UCHL1, UCP2, UFM1, UGGT2, UHRF1, ULBP1, UNC5CL, UPK1B, UPK3BL1, USP1, USP12, USP17L2, USP2, USP43, USP53, USP6NL, UTP25, UTRN, UTS2B, VAMP1, VARS2, VASH1, VAT1, VAV2, VAX2, VCAN, VCF1, VCPIP1, VDR, VEGFC, VEPH1, VIM, VIPR1, VIT, VNN1, VNN2, VPS13D, VSIG10, VSIG8, VSTM4, VWA5A, VWA7, WASF3, WASHC2C, WBP1L, WDFY2, WDR17, WDR24, WDR37, WDR90, WEE1, WFDC1, WFS1, WLS, WNT2, WNT2B, WNT5A, WRAP73, WSCD1, WWOX, XG, XKR6, XKR9, XRRA1, XXYLT1, XYLT1, YEATS4, YPEL1, YPEL2, ZBTB7A, ZC3H4, ZCCHC18, ZCWPW2, ZDHHC2, ZDHHC5, ZEB2, ZFAND2A, ZFAND2B, ZFHX2, ZFP36, ZFP41, ZFP92, ZFPM2, ZIC1, ZMYND15, ZNF124, ZNF177, ZNF185, ZNF208, ZNF215, ZNF275, ZNF283, ZNF300, ZNF331, ZNF334, ZNF385A, ZNF385D, ZNF395, ZNF431, ZNF462, ZNF474, ZNF492, ZNF496, ZNF503, ZNF506, ZNF512B, ZNF521, ZNF529, ZNF532, ZNF536, ZNF608, ZNF627, ZNF708, ZNF732, ZNF74, ZNF761, ZNF784, ZNF793, ZNF804A, ZNF853, ZNF860, ZNF883, ZNFX1, ZYG11A

Column: EMBR-21-e49248-s006.xlsx-Description-Unnamed_2
Caption: transcriptome dataset for a custom list of 56 genes associated with the cGAS/STING/NF‐κB pathway (**Dataset EV4**)  Dataset EV4  Click here for additional data file
Genes (55): ADAR, ALOX12, APOE, BCL2L1, BCL3, BMP2, BST2, CCL5, CCND3, CEBPD, CFLAR, CXCL10, EDN1, FOS, GADD45B, GCLC, HMGN1, HOXA9, IER3, IFNA4, IFNA6, IFNB1, IRF1, IRF2, IRF6, IRF7, IRF9, ISG15, JUNB, KITLG, KLF10, LGALS3BP, MX1, NQO1, PI3, PRDM1, PSMB9, PSME1, PTEN, PYCARD, RELB, S100A4, SAMD9L, SERPINB2, SERPINE1, SKP2, SNAI1, SOX9, TGM2, TIFA, TNIP1, TNIP3, TREX1, USP18, VEGFC

Column: EMBR-21-e49248-s006.xlsx-Data_cGAS_STING_NFkB_dif_exp-Ensembl_gene_ID
Caption: transcriptome dataset for a custom list of 56 genes associated with the cGAS/STING/NF‐κB pathway (**Dataset EV4**)  Dataset EV4  Click here for additional data file
Genes (34): ALOX12, APOE, BCL2L1, BCL3, BMP2, BST2, CCL5, CCND3, CEBPD, EDN1, FOS, GADD45B, HMGN1, HOXA9, ISG15, JUNB, KLF10, MX1, PRDM1, PYCARD, RELB, SAMD9L, SERPINB2, SERPINE1, SKP2, SLC6A6, SNAI1, SOX9, TGM2, TIFA, TNIP1, TNIP3, TREX1, VEGFC

Column: EMBR-21-e49248-s006.xlsx-Data_cGAS_STING_NFkB_dif_exp-gene_symbol
Caption: transcriptome dataset for a custom list of 56 genes associated with the cGAS/STING/NF‐κB pathway (**Dataset EV4**)  Dataset EV4  Click here for additional data file
Genes (37): ALOX12, APOE, BCL2L1, BCL3, BMP2, BST2, CCL5, CCND3, CEBPD, EDN1, FOS, GADD45B, HMGN1, HOXA9, IER3, ISG15, JUNB, KLF10, MX1, PRDM1, PSMB9, PTEN, PYCARD, RELB, SAMD9L, SERPINB2, SERPINE1, SKP2, SLC6A6, SNAI1, SOX9, TGM2, TIFA, TNIP1, TNIP3, TREX1, VEGFC

Column: EMBR-21-e49248-s005.xlsx-Description-Unnamed_1
Caption: were modulated upon overexpression of MCAK and Kif2b in elderly cells (Appendix Fig S3, **Dataset EV3**)  Dataset EV3  Click here for additional data file
Genes (55): ACADVL, ADPGK, ARHGAP35, ARID2, ASCC1, ATOSB, B4GALT7, BCL2L2, C2CD5, CCND1, CHMP5, CNTLN, CREBBP, DDA1, DGKA, DYNLT3, EFNB3, GBE1, GDNF, GSTM4, ICE1, KCTD3, KLC1, MEIS1, MT-CYB, NFIA, NOL3, P4HA2, PATZ1, PCIF1, PDLIM4, PDS5B, PLK3, PLXNA3, POFUT2, RAI14, RHNO1, SCOC, SLC10A3, SLC16A3, SMO, SPATA6, SPIN4, STAG1, SUSD6, TAF13, TMEM87B, TOLLIP, TRDMT1, TSPAN13, UFM1, USP6NL, ZBTB7A, ZC3H4, ZNHIT1
